Source: Rummagene, which extracts columns of genes from supplementary tables. Genes are given as human symbols even where the study used another organism, and not in the table's order.

Genes (6): CYBA, NCF1, NOXO1, SH3PXD2A, SH3PXD2B, SOS1
Column: biomolecules-15-01641.nxml-Table_1-Partner_with_Motif_by_Gene_Name

Paper: PMC12730246
